Paper: PMC9995449
Source: Rummagene, which extracts columns of genes from supplementary tables. Genes are given as human symbols even where the study used another organism, and not in the table's order.

Column: 41598_2023_30934_MOESM1_ESM.xlsx-Table_S2-TABLE_S2_Lists_of_PANoptosome_components
Caption: RNA sequencing data and clinical information on 33 tumors and normal tissues (Supplementary Table **S1**)  Supplementary Tables
Genes (10): RIPK1 TNFAIP3 CASP1 PSTPIP2 CASP8 NR2C2 PYCARD NLRP3 RBCK1 RIPK3
